Paper: PMC10985167
Gene lists read by software from the paper's tables and supplementary files (Rummagene). Names were converted to human gene symbols, whatever the organism studied; row order is not kept.

Column: fmicb-15-1298262.nxml-Table_3-Items_3
Genes (6): SDHB, SUCLG2, SUCLG1, ATP5F1B, OGDH, SDHA
